Paper: PMC11579248
Source: Rummagene, which extracts columns of genes from supplementary tables. Genes are given as human symbols even where the study used another organism, and not in the table's order.

Column: v1.xml-Table_1-Human_Gene
Genes (6): COL10A1, COL1A1, COL2A1, MMP13, RUNX2, SOX9
